Gene lists read by software from the paper's tables and supplementary files (Rummagene). Names were converted to human gene symbols, whatever the organism studied; row order is not kept.

Genes (588): ABHD15, ABHD17A, ABHD3, ABI3, ABLIM1, ABLIM3, ACAD9, ACTN4, ADAM15, ADD2, ADGRE5, ADGRG1, ADGRG5, ADISSP, ADPRM, ADRB2, AEBP1, AGAP1, AGPAT2, AGTRAP, AHCY, AJM1, AKAP19, AKAP7, AKR1C3, AKT1, AKTIP, ALDH5A1, ANAPC11, ANKRD36B, ANPEP, AP2M1, APMAP, APOBEC3G, APOBR, ARF5, ARHGAP1, ARHGAP32, ARHGAP5, ARHGEF10L, ARK2C, ARL4C, ARMH1, ARMH3, ARVCF, ASCL2, ASH1L, ATF7IP2, ATOSA, ATP2B1, AXIN1, B4GALT4, BACH2, BCAS4, BCORL1, BICD2, BIRC3, BNC2, C19orf47, C1orf198, C1orf21, C1orf216, C2CD2, CALHM2, CAMK4, CAPN15, CAPN5, CAPNS1, CARMIL1, CC2D1A, CCDC112, CCDC141, CCDC50, CCDC59, CCDC66, CCDC7, CCDC85B, CCNG2, CCR7, CD14, CD1C, CD247, CD28, CD300A, CD40LG, CD5, CDK2AP2, CELSR2, CELSR3, CENPB, CENPC, CEP135, CEP164, CEP95, CES1, CGAS, CHD7, CHML, CHMP7, CHST12, CHST2, CHTF18, CISH, CLEC10A, CLEC12A, CLEC17A, CLIC3, CLIP2, CLK4, CMKLR1, CNKSR2, CNST, COMT, CPEB2, CRAT, CREBRF, CSF3R, CSGALNACT1, CSK, CST7, CTSW, CX3CR1, CXCL16, CXCR2, CYLD, CYP27A1, DAPK3, DBI, DCAF4, DDX3X, DEGS1, DEGS2, DENND5B, DGKA, DGKK, DHX34, DLG3, DLG5, DNM3, DNMBP, DOCK10, DOCK9, DOK2, DPP7, DTHD1, DUOX1, DUSP7, EDAR, EEIG1, EFHD2, EGR1, EIF1AX, EIF2AK3, EIF2S3, ELF1, ELL2, ELOVL7, ELP4, ENC1, ENPP4, EPB41L2, EPHX2, EPPK1, ERAP2, ERBB2, ERMN, ERO1B, EXOC1, EXOC6B, EXTL3, F2R, FAM120B, FANCL, FASTKD2, FBN2, FBXW5, FCHO1, FCRL6, FGFBP2, FGR, FHIP1A, FHIT, FILIP1L, FLNA, FLOT2, FOS, FOXO1, FOXP1, FTH1, FTSJ3, FYB1, FZD2, G6PD, GABBR1, GAS2L1, GATA3, GDPD5, GIT1, GK5, GLI4, GLMP, GNLY, GOLGA8B, GP1BB, GP9, GPR15, GPR18, GPRASP1, GPX1, GPX4, GRHPR, GRN, GSN, GUF1, GUK1, GYS1, GZMA, GZMB, H1-2, H1-4, H1-5, H2AC17, H2BC12, H2BC21, H2BC5, H3C11, H4C6, H4C9, H6PD, HBS1L, HEG1, HELB, HIPK2, HIVEP1, HLA-A, HLA-C, HOOK1, HS6ST1, HYOU1, IER2, IFFO2, IFITM1, IFITM3, IGF2R, IGFBP7, IL10RA, IL12RB1, IL24, IL2RB, IL6ST, IL7R, IMPA2, INPP4B, INPP5F, IPCEF1, IRF2BPL, ISYNA1, ITGA6, ITGAM, ITGB3, ITK, ITM2A, JMJD1C, KCNAB2, KCNQ5, KCTD10, KCTD3, KCTD7, KDM3A, KDM6A, KHDC4, KIAA0753, KIAA1958, KIF16B, KIFC3, KLHL29, KLHL5, KLRF1, KRI1, LAT2, LDLRAP1, LEF1, LEPROTL1, LGR6, LIMK1, LINS1, LIPE, LLGL2, LMAN2, LMO7, LOXHD1, LPAR1, LPCAT1, LRBA, LRG1, LRPAP1, LRRN3, LTBP4, MAF, MAML2, MAN1C1, MAN2A1, MAP1S, MAP7D1, MAPK6, MASTL, MATK, MBP, MCM9, MED14, METTL8, MGLL, MIEN1, MLC1, MLLT3, MMD, MMP17, MOB1B, MSH2, MTERF1, MTX3, MUL1, MYBL1, MYDGF, MYO1F, MYO1G, NAA16, NAE1, NBEA, NBEAL2, NBPF8, NCAM1, NCAPG2, NCAPH2, NCF4, NDFIP1, NEDD4, NEK8, NELL2, NEMP2, NFATC2, NFE2, NFKBIZ, NHERF1, NHSL2, NIBAN1, NIBAN3, NIPAL2, NIPSNAP3A, NKD1, NKG7, NMUR1, NOL10, NOTCH1, NPTN, NPTXR, NR3C2, NRIP1, NRROS, NSG1, NT5C, NT5C3A, NT5C3B, NUCB1, NUCB2, NUDC, NUP35, NUP88, OAF, OCIAD2, ORC5, OSBPL5, P2RY10, PACRGL, PAG1, PALLD, PALS2, PARVB, PATJ, PCDH1, PDE3B, PDE4D, PDE7A, PDGFD, PDGFRB, PDK1, PDZD4, PEAK1, PEPD, PER3, PHF10, PHLDB3, PIEZO1, PIK3CB, PIK3R4, PIP4K2B, PLCL1, PLEKHF1, PLEKHG3, PLOD1, PLOD3, PLXDC1, POLR1C, POLRMT, POP1, PPDPF, PPIL3, PPP1R26, PPP1R9B, PPP2R2B, PPP5C, PRDX2, PRDX5, PREX1, PRF1, PRKCA, PRR5L, PSMB3, PSTPIP1, PTCH1, PTGDR, PTGDR2, PTGER2, PXN, RAB40C, RAB43, RABGGTA, RASA2, RASGRF2, RASSF4, RBL2, RBM4, RBM41, RBM48, RCAN3, RCC1L, RETREG1, RGS18, RGS3, RGS9, RHOH, RITA1, RLF, RMDN3, RNF144A, RPAP3, RPL34, RPUSD1, RTTN, RUFY3, S100A6, S100Z, S1PR5, SAMD4A, SARAF, SASH3, SATB1, SBK1, SCML1, SCML4, SCRIB, SDF2L1, SDF4, SEC14L2, SENP7, SGTB, SH2D1B, SHTN1, SIGLEC1, SIGMAR1, SIRT1, SLC16A10, SLC25A1, SLC27A1, SLC27A3, SLC27A4, SLC2A1, SLC35B2, SLC35C1, SLC61A1, SLC7A6, SLC9A1, SLC9A7, SLCO4C1, SMCHD1, SMCO4, SNX21, SNX9, SOX13, SPINDOC, SPN, SPON2, SSBP2, ST3GAL4, ST8SIA6, STEAP4, STOM, STX4, STXBP2, STXBP4, SVIP, SWT1, SYNE1, TADA3, TAF4B, TARBP1, TBC1D4, TBC1D9B, TBCB, TBX21, TCEANC, TCF4, TDP1, TESPA1, TFEB, TGFB1, TIGAR, TLN1, TLNRD1, TMCC1, TMEM147, TMEM184B, TMEM204, TMEM222, TMEM250, TMEM273, TNFRSF1A, TNFSF12, TNFSF14, TNFSF8, TNS2, TOGARAM2, TRABD2A, TRAF3IP2, TRDMT1, TRIM13, TRIM23, TRIM26, TRMT11, TSHZ2, TSPOAP1, TTC16, TTC22, TTC3, TTC38, TTC39B, TTC9, TTN, TUBB4B, TUBB6, TUT4, TXLNG, TYW5, UBAC1, USP46, USP53, USP9X, UXS1, WASHC2C, YPEL5, ZBTB18, ZBTB7B, ZCCHC24, ZDHHC23, ZEB1, ZFX, ZKSCAN5, ZMYM2, ZNF134, ZNF136, ZNF14, ZNF154, ZNF213, ZNF273, ZNF282, ZNF440, ZNF483, ZNF493, ZNF548, ZNF551, ZNF562, ZNF598, ZNF644, ZNF708, ZNF770, ZNF782, ZNF839, ZRANB1
Column: 41598_2024_68741_MOESM12_ESM.xlsx-Gene_expression-HGNC_symbol

Genes (265): A2M, ABLIM1, ACAD9, ACCS, ACOT13, ADNP2, ADPRM, AEBP1, AGAP1, AGPAT4, ALDH1A1, ANK1, ANKDD1A, ANXA2, AP3M2, AP3S2, APBB1, AREG, ATG16L1, ATP8B1, B4GALT6, BACH2, BCL11B, BTN2A2, C12orf43, CALD1, CAMK4, CATSPERG, CC2D2A, CCDC141, CCR7, CD248, CD5, CD6, CELSR3, CEP78, CEP95, CES1, CHD7, CISH, CLCN6, CLEC10A, CPM, CSF3R, CTDSPL, CX3CR1, CXCL16, CXCL5, CXCR2, CXCR4, DCXR, DEPP1, DGKK, DHCR7, DOCK9, DOK6, DRAM1, DRC9, DUSP5, EARS2, EDAR, EEIG1, EIF1AX, EPHX2, EPPK1, EXPH5, F13A1, F2R, F5, FBN2, FCRL5, FDFT1, FGD6, FGFBP2, FGFR1, FHIT, FILIP1L, FLNB, FMN1, FMO5, GATA2, GBP3, GBP5, GCA, GCNT4, GLMP, GMEB2, GNAZ, GPR137B, GPR141, GPRASP1, GSDMB, GSTM2, H1-4, H2BC5, HBB, HLA-C, HLA-DPB1, HPSE, HSPG2, IBA57, IFITM3, IL6ST, IL7R, IPCEF1, ITGA2B, ITGA6, ITGB3, ITGB5, ITK, ITM2A, KCNAB2, KCNQ5, KCTD7, KDM3A, KDM5C, KIF16B, KIFC3, KLF9, KLHL3, KLRG1, KYAT3, LAMB2, LBH, LDLRAP1, LEF1, LMO7, LOXL3, LPAR1, LRRN3, LTBP1, LTBP3, MAML2, MAPK13, MED30, MINPP1, MLYCD, MMP17, MMRN1, MRM3, MS4A14, MS4A4E, MS4A6A, MSH3, MTMR11, MYOM2, NBEA, NBPF8, NEDD4, NELL2, NET1, NGDN, NHSL2, NIBAN1, NME8, NOTCH2NLA, NPTXR, NR3C2, NSRP1, NT5C3B, NUDT15, OXNAD1, P2RY13, PALLD, PCSK6, PDE4B, PEAK1, PER3, PEX6, PIK3IP1, PKHD1L1, PLCL1, PLD1, PLEKHB1, PLIN2, PLK2, PLN, PLXDC1, PMS2, PPP1R21, PRKCA, PTCH1, PTGDR, PTGS1, PTPRS, PZP, RAB27A, RASGRF2, RASSF4, RETREG1, RGCC, RPL24, RPL34, RPL35A, RPS14, RPS21, RPS27A, RPS29, RPS4X, RUSC2, SARAF, SATB1, SCML1, SEC14L2, SEPTIN6, SERTAD3, SGTB, SH2D3A, SHTN1, SIGLEC7, SLC16A10, SLC22A15, SLC37A2, SLC4A1AP, SLCO4C1, SMCO4, SMYD5, SNX9, SPAG1, SPARC, SSU72, STEAP4, STOM, SUSD3, TAF4B, TBC1D4, TGFBR2, THEMIS, TIGAR, TIGD2, TMEM204, TMEM273, TNFAIP3, TNFRSF21, TNFSF14, TNFSF8, TNS1, TRABD2A, TREML1, TRMT2B, TRPM2, TSC22D3, TSHZ2, TSHZ3, TSPAN3, TSPAN9, TTN, TUBB6, TXLNG, UBXN2B, UHRF1, UNC5A, USP53, VENTX, VMA12, VTA1, YWHAH, ZEB1, ZNF14, ZNF154, ZNF18, ZNF28, ZNF331, ZNF333, ZNF844
Column: 41598_2024_68741_MOESM13_ESM.xlsx-Gene_expression-HGNC_symbol

Paper: PMC11289414
